Gene lists read by software from the paper's tables and supplementary files (Rummagene). Names were converted to human gene symbols, whatever the organism studied; row order is not kept.

Genes (75): ZCWPW1, NECTIN2, BIN1, MSRA, MS4A3, HS3ST1, CEACAM16, AP2A2, RFC3, SPPL2A, IGH, PPP1R37, STK24, CELF1, SLC4A1AP, TOMM40, PPP1R3B, ATXN7L1, MPZL1, APOE, PICALM, INPP5D, HLA-DRB1, SQSTM1, SLC24A4, ABCA7, ACE, NDUFAF6, PCDH11X, GAB2, APOC1, MTHFD1L, PVR, EPHA1, NME8, TREML2, PAX2, PTK2B, TRIP4, CR1, ZNF224, FERMT2, EXOC3L2, CNTNAP2, MEF2C, CLU, GRIN3B, PCNX1, FRMD4A, RIN3, CD33, POLN, DISC1, CASS4, HLA-DRB5, CD2AP, BCL3, MMP12, MS4A4E, BCAM, ECHDC3, ADAMTS20, RELN, ARHGAP45, MMP3, TTLL7, SCIMP, MS4A4A, MS4A6A, SASH1, FANCD2OS, TREM2, SORL1, LUZP2, CDON
Column: adr-1-adr170017-s001.docx-0-Gene_Symbol
Caption: These genes and their relationships with pathogens or the immune system are catalogued in **Supplementary Table 1**  Supplementary Tables  Click here for additional data file

Paper: PMC6159731
